Paper: PMC4991473
Gene lists read by software from the paper's tables and supplementary files (Rummagene). Names were converted to human gene symbols, whatever the organism studied; row order is not kept.

Column: oncotarget-07-20532.nxml--Gene
Caption: p53 pathway with a fast kinetics through stimulation of its membrane receptors, MT1 and MT**2**  miR-24–3p putative target genes regulated by melatoninATAD3BCRLF1H2AFXMAPK12MRPL27NCLNPRELID1REEP6RFC2RPL10RPS23TAGLNTMEM115WDR18
Genes (14): ATAD3B, CRLF1, H2AX, MAPK12, MRPL27, NCLN, PRELID1, REEP6, RFC2, RPL10, RPS23, TAGLN, TMEM115, WDR18
